Gene lists read by software from the paper's tables and supplementary files (Rummagene). Names were converted to human gene symbols, whatever the organism studied; row order is not kept.

Genes (12): CD274, CD28, CD4, CD40LG, CD44, CD69, CTLA4, DPP4, HAVCR2, ICAM1, PTPRC, SELL
Column: 41467_2025_67393_MOESM1_ESM.pdf-1-Unnamed_0; 41467_2025_67393_MOESM1_ESM.pdf-2-Unnamed_0

Genes (10): CD19, CD274, CD40, CD44, CD69, CD80, CD86, ICAM1, PTPRC, SELL
Column: 41467_2025_67393_MOESM1_ESM.pdf-3-Unnamed_0

Genes (8): CD274, CD40, CD80, CD86, DPP4, ICAM1, PTPRC, XCR1
Column: 41467_2025_67393_MOESM1_ESM.pdf-4-Unnamed_0

Genes (8): CD274, CD4, CD40, CD80, CD86, DPP4, ICAM1, PTPRC
Column: 41467_2025_67393_MOESM1_ESM.pdf-5-Unnamed_0

Genes (17): CD19, CD274, CD28, CD4, CD40, CD40LG, CD44, CD69, CD80, CD86, CTLA4, DPP4, HAVCR2, ICAM1, PTPRC, SELL, XCR1
Column: 41467_2025_67393_MOESM4_ESM.xlsx-Fig_1e-Unnamed_0; 41467_2025_67393_MOESM4_ESM.xlsx-Fig_1f-CD45; 41467_2025_67393_MOESM4_ESM.xlsx-Fig_1f-CD45_1

Genes (16): CD19, CD274, CD28, CD4, CD40, CD40LG, CD44, CD69, CD80, CD86, CTLA4, DPP4, HAVCR2, ICAM1, PTPRC, SELL
Column: 41467_2025_67393_MOESM4_ESM.xlsx-Fig_2d-CD8_T_cell_opt-SNE_Heatmap

Paper: PMC12815931
